Source: Rummagene, which extracts columns of genes from supplementary tables. Genes are given as human symbols even where the study used another organism, and not in the table's order.

Genes (19): HSPA8 AHSG CD44 CNP MSN POTEE ANXA2 PKM PPIA CDC42 SDCBP HLA-C SERPINA1 PGK1 EZR HSP90AB1 HBB HLA-DRB1 EHD4
Column: v1.xml-Table_3-gene_symbol

Paper: PMC4065613
